Gene lists read by software from the paper's tables and supplementary files (Rummagene). Names were converted to human gene symbols, whatever the organism studied; row order is not kept.

Genes (49): ADH4, ADRA1A, AKR1D1, ALDOB, APOF, BBOX1, C7, C9, CA2, CETP, CLEC1B, CLEC4G, CLEC4M, CNDP1, CRHBP, CXCL12, CXCL14, CYP1A2, CYP2A6, CYP2C8, CYP39A1, DCN, DNASE1L3, ESR1, FCN2, FCN3, GBA3, GHR, GLS2, GNMT, GYS2, HAMP, HAO2, HHIP, IL13RA2, KCNN2, LCAT, MARCO, MT1F, MT1M, NAT2, OIT3, PGLYRP2, PLAC8, SLC22A1, SLCO1B3, SPP2, THRSP, TTC36
Column: ol-19-05-3477.nxml--Gene
Caption: Illumina HumanHT-12 V4.0 expression beadchip. None of these genes had a log2-fold change >2 (**Table VI**)  Differential expression of six differentially expressed genes in different datasetsGeneCCNB1SFNCDK1BUB1BTTKCDC20

Genes (6): BUB1B, CCNB1, CDC20, CDK1, SFN, TTK
Column: ol-19-05-3477.nxml--Unnamed_0

Paper: PMC7138035
